Paper: PMC9751490
Gene lists read by software from the paper's tables and supplementary files (Rummagene). Names were converted to human gene symbols, whatever the organism studied; row order is not kept.

Column: DataSheet_1.xlsx-Table_S2-Table_S2_Spearman_correlation_values_for_18_regulators_in_colorectal_cancer
Caption: Hospital of Wuhan University. The enrolled patients and their clinical characteristics are listed in **Supplementary Table 17**  Click here for additional data file
Genes (18): ALKBH1 NSUN5 NOP2 NSUN3 ALYREF TRDMT1 YTHDF2 NSUN4 TET2 TET3 DNMT1 NSUN7 TET1 DNMT3A YBX1 NSUN2 DNMT3B NSUN6

Column: DataSheet_1.xlsx-Table_S3-Table_S3_Differentially_expressed_genes_between_m5C_cluster_A_and_B
Caption: Hospital of Wuhan University. The enrolled patients and their clinical characteristics are listed in **Supplementary Table 17**  Click here for additional data file
Genes (54): MIF DPH2 MRPS15 CDC20 UQCRH LY6G6D HSPE1 MAD2L1 RAD54L DSCC1 MLPH AREG EBNA1BP2 EREG ORC1 ODC1 FABP5 KIF2C NME1 CDC45 BMP7 CYP3A5 OIP5 VSNL1 LY6E CDCA8 MT-ND5 CYC1 RCC1 PRDX1 GAL MYBL2 HMMR BIRC5 CCNB1 CCNB2 LYAR CKS2 LDHB HPDL MAP7D2 FCGBP NDUFB9 CTPS1 TRIP13 PSAT1 RASL11A CMSS1 PPIH MAGOH MRPS28 NDC1 YBX1 MUC2

Column: DataSheet_1.xlsx-Table_S9-Table_S9_The_expression_of_m5C_cluster-related_genes_in_black_module
Caption: Hospital of Wuhan University. The enrolled patients and their clinical characteristics are listed in **Supplementary Table 17**  Click here for additional data file
Genes (408): WDR76 NDC80 SASS6 TICRR GGCT PI4K2B E2F2 MAD2L1 BRI3BP MRPS28 CSE1L ORC1 RMI2 XPOT ZNF165 PAK1IP1 NCAPG SACK1D MTBP CKAP2L RIDA UGT8 C12orf75 AURKA HMGCR ZWILCH CENPS RBIS ERCC6L KIF20A SRFBP1 LRATD2 MCM4 RPS3A TRIP13 ZWINT LBR CENPN TTK HPF1 HROB PCLAF KPNA2 PKP2 GINS1 CHAC2 ANLN PAICS SNX16 LYAR BRCA1 INSIG1 LRRCC1 PRPS1 CCNG1 CYCS CENPA ACBD7 FANCI DDX21 BLOC1S2 CHEK1 RTKN2 CBX3 TCOF1 SMC4 LACTB2 DCK CDC25C SLIRP BLM SRP19 BIRC5 TIGAR CHAF1B CENPH TAF2 DLGAP5 CYP2J2 PPIG TYMS CHRNA5 CNIH1 IMPA1 SKP2 SGO2 TCEA1 LURAP1L FBXO5 CDC7 MELK GLO1 CCNB2 TIMM8A DEK MTFR1 CEBPZ GNPNAT1 AADAT SMIM19 NDUFAF2 RPL36A MTARC1 RPL30 RRM2 TXN PGK1 CDCA5 MZT1 E2F7 LYN SHCBP1 TATDN1 ST13 TSLIG3B PLK4 TOP2A CYRIB KIF23 GNL3 NEMP1 TRIB1 FKBP3 CKS1B SCD SLC25A32 ANKRD22 CENPI CDKN3 OSGIN2 DUT ATP6V1C1 HSP90AA1 PRIM1 OTUD6B PDK3 CENPF DHFR POLR2K ZNF232 ARHGAP11A CCDC18 CDK1 SSX2IP HAUS4 NCAPG2 SLC35G1 SMC2 CAPZA2 LMNB1 POLE2 STMN1 MIS18A DCUN1D5 ID2 KNSTRN NDC1 WDHD1 STIL GINS2 ARFGEF1 SETD9 SSB SRPK1 NUCLEOLIN PARPBP NIPAL2 FZD6 DNAJC2 EIF5B NUP62CL NUDCD1 LEO1 PABPN1 PGAM1 ELOVL6 VRK1 RAD54L HMGCS1 CDC6 ACAT1 TRABD2A IER3IP1 LRP8 FOXM1 KIF11 RPS7 MTFR2 CLSPN HMGB2 CCNB1IP1 NUSAP1 DEPDC1B DBF4 APIP MTHFD2 KIF18A SKA2 POLR3G ORC6 KNL1 FEN1 SPC25 SPAG5 FAM91A1 CEP55 NOP58 HPRT1 RDH10 TBCA TPX2 POLQ EXO1 B3GALT9 DNMT3B WWP1 DCAF13 COQ3 ANP32A EME1 DARS2 PRMT3 CAAP1 UTP23 TRAPPC2B ARHGEF39 PIP4P2 TFAM RIBC2 PDP1 PRTFDC1 KNTC1 SAP30 SNRNP27 RSL24D1 CTSC CETN3 FAM81A HMGB3 FABP5 COMMD10 SLC18B1 FUT4 BLMH NCAPH MPHOSPH6 MOCOS RRP1B KIF4A STEAP1 KIF14 NSMCE2 IDI1 TAF1D HMGN2 DEPDC1 EIF3E CENPU CCDC34 NBN FAM216A SINHCAF DPY19L4 RPS20 ZNF367 MLEC CCNE2 ATAD5 CCAR1 DSCC1 NEK2 EEF1E1 HNF4G E2F8 MGST1 MREG MASTL DNA2 DNAAF11 KCTD14 SFXN2 XRCC2 RAD51AP1 FIGNL1 PUS7 TMEM97 RDM1 CENPK TFRC SMC1A TIFA ZNF239 DDIT3 RAD51 OIP5 DDIAS CDC25A HELLS PLEKHF2 GMNN BUB1B CENPE FAIM GINS4 PRR11 NOLC1 PSME2 CPNE3 ZRSR2 CTNNAL1 ACOT13 NPM1 POLR1G GPATCH4 HMMR TPD52 MNAT1 GTF3C6 UQCRH PSAT1 ECT2 CENPW ZRANB2 RPL7 UBE2V2 UBE2T IRF8 MND1 SNRPG NEIL3 CIP2A HASPIN CKS2 PSMG1 RPL9 KIF2C CDCA7L DYNLT2B PIMREG BUB1 PTTG1 HSPE1 LYSMD2 E2F5 CA13 LTV1 RMI1 S100A10 HACD1 CENPQ BRIP1 OXR1 MORC4 ZNF572 CCNB1 ATAD2 SQLE KIF15 LDHA SEPTIN7 TRAM1 LDHB USP1 CCL15 MCM10 LARP7 DTL SDHAF3 PDCD11 RAD21 STAU2 LYPLA1 SKA1 CCNA2 TIPIN SORD SGO1 POP1 MKI67 HSPD1 ACAT2 VSNL1 PDIA3 RPL36AL RDH11 NIPSNAP3A ANKRD46 PRC1 SEC11C ODC1 AUNIP TPMT UTP14A MAL2 HAUS1 CMSS1 FAM111B MIX23 SNRPE NUF2 PPAT YWHAZ MRPL15 H2AZ1 CA3 RB1CC1 NAP1L1 CHMP4C

Column: DataSheet_1.xlsx-Table_S10-Table_S10_The_prognosis-related_genes_indentified_by_univariate_analysis
Caption: Hospital of Wuhan University. The enrolled patients and their clinical characteristics are listed in **Supplementary Table 17**  Click here for additional data file
Genes (60): FAM111B PLK4 CENPE ECT2 PI4K2B KPNA2 SSX2IP DHFR MAD2L1 CCNG1 CDC25C ELOVL6 RRM2 DEPDC1 SRPK1 DDIT3 CENPK TPX2 AUNIP ANKRD22 CKAP2L LBR AADAT HMMR DNAAF11 NCAPG CHEK1 DEPDC1B TOP2A ACAT2 HMGCR DYNLT2B NDC1 CCNA2 PRR11 CA3 PDK3 TPMT SGO1 KIF15 BRCA1 STIL HAUS1 CENPI CCNB1 HMGN2 PRIM1 PTTG1 FUT4 BRI3BP NBN PARPBP GINS4 GMNN ATAD5 BRIP1 ORC1 E2F2 SGO2 USP1

Column: DataSheet_1.xlsx-Table_S12-Table_S12_The_8_risk_genes_followed_by_multivariate_Cox_regression_analysis
Caption: Hospital of Wuhan University. The enrolled patients and their clinical characteristics are listed in **Supplementary Table 17**  Click here for additional data file
Genes (5): DDIT3 DYNLT2B CA3 TPX2 ID1

Column: DataSheet_1.xlsx-Table_S14-Table_S14_The_gene_sets_for_TME_cell_infiltration_enrichment_analysis
Caption: Hospital of Wuhan University. The enrolled patients and their clinical characteristics are listed in **Supplementary Table 17**  Click here for additional data file
Genes (767): TCL1A FERMT3 ACADM CRTC2 SIGLEC7 LCK IARS1 HELLS HLA-DQA1 TMED2 CRYBB1 CNPY4 AXL CHRM3 VIM KIRREL3 CXCR1 PGGHG STAB1 CSF2 ANKRD22 KRT23 RPS7 GATA3 HS3ST1 GPT2 ZCRB1 TIGIT HLA-DPB1 CD101 PDIA4 CPM COL23A1 AIF1 IL17C HNMT CD96 CYRIA RYR1 CSNK2A2 ITGAM SORL1 MARCKSL1 CREB1 HSPA4 TRAT1 FCGR3A P2RY10 PELO ADAM12 B3GAT1 GPR18 CSF3R ADAMTS3 DBNL CD70 EXOC6 LRP1 DOCK9 MDH1 SH3KBP1 AHNAK MS4A1 KIR3DL1 MICAL3 ATM PSAP CD55 SPIB BACH2 NOTCH3 BCL6 PTGIR CD59 NUCB2 CD69 ABHD3 ADAM28 SLC6A4 ARL1 NCF1 EMP1 TFEC FCGR3B F11R MINPP1 CD52 XPO6 FCRL4 C1GALT1C1 C1orf54 LIME1 ESCO2 S100A4 CLEC7A CD8A GRB2 ATIC UBA52 CDH3 ACTR3 FYN DNAJC12 FCRL5 FCGR2B ADAMTS12 RALB HLA-E STAP1 ALOX15 ACTN4 CCNA2 FCRLA DPP4 ADRM1 HVCN1 SMCO4 B3GALNT1 TNFRSF6B PDCD6 RRP12 C1QC GDE1 FCER1A CNPY3 CAMTA1 THBD PNPLA6 CCL4 FABP1 HIVEP2 PTGDR2 CD33 UPK3A SIT1 CLCN5 SPP1 GM2A MAN1B1 IL17RA CHST12 BRIP1 RETREG1 CCR9 FKBP4 CTSG RETNLB CARD8 CAPG ATP6V1B2 ISM2 MS4A6A CR2 GLIPR1 PILRA GUSB CLEC5A LAMP2 CDKN3 B3GALT2 CYTH1 FURIN RPS24 CD300LF CD48 SELL ABCA1 FCRL3 DOC2B FCGR1A GPR27 FCRL2 PDE6C RUBCN GPR137B NTRK1 SERTAD2 CDC5L FCN1 FCRL1 PKM MGAM CD160 HRH1 CXCR2 MICB DAZAP2 FZR1 ASB2 MYC F12 DHFR SLAMF9 STAT5A MLST8 TNFAIP2 ITIH2 CCNA1 FUT4 IGF1 THUMPD2 SKAP1 ALDH9A1 ADGRE3 TEX264 DAB2 DAPK1 RAB27B USP9Y HS2ST1 CD19 MRC1 CD109 FST NCOA4 S100A8 METRNL HLA-DPA1 ITGA4 ENTPD5 C5orf15 INPP5F RPS9 KRT80 MSRB1 COL4A1 ELMOD3 BTNL8 CCL5 CCL20 HEY1 TRAF3IP2 CD3G FCGR2C ITGB4 TIPIN MMP25 FN1 LCORL ANK1 PTGES2 KIR2DS1 TOGARAM2 KIR2DL3 CCL26 CDC7 SIGLEC1 DYNLL1 TNFRSF10C ENG CLTB STX4 IRF1 ACAP1 MPL CETN3 CD63 RNF125 AQP9 BZW2 CD47 CD38 CD22 GREM2 C1orf162 LDB3 STAC GEMIN6 TAL1 GPSM3 CDC25C SELP CDHR1 CD37 CREB5 VNN1 DACH1 SAMSN1 CCL3L1 ATP5MG IL17RC EXOSC9 RNASE2 AIM2 ITGB2 CASQ1 RPL37A APOL3 CD1D PDPN AHCYL2 TRIB2 HLA-DMB MBP CASP3 SIGLEC8 INKA2 KIR2DL2 CFL1 DUSP6 TPK1 TNFRSF1A GNG7 CFP NDUFB9 FRAT2 LGMN ITGA9 OFD1 PIK3IP1 ASGR1 METTL21A FABP5 UBASH3A NKG7 CCL1 CASP5 TYRO3 MMP15 PQBP1 SH2D6 CYP27B1 CD7 CDK5 CD36 LAIR2 C5AR2 PTGS1 SCG2 CD300E CCR5 TRADD GABARAP MPZL1 CPA3 CNR1 MAK KLF5 MFAP3L CD2 GPX1 HLA-DQA2 PTRH2 IL23A UPP1 ACP5 ASGR2 HAPLN3 CLEC4C SOX5 FCER1G BASP1 PLA2G4A GFPT2 ADCY9 IL18BP CD84 CEBPA CLEC1A KIR2DS2 NUF2 TREM1 CD86 CDK5R1 CTSS ZCCHC2 FCAR COL5A3 PLEK IL21R IL3RA CYLD DEPDC5 AHSA1 CD3E KRT86 NRP1 LILRA5 CD207 CYP27A1 F13A1 HSPA6 CD302 MOCOS DLEU7 RNASE3 FOXP3 CRTC3 LAMC1 CD72 HK3 SETD7 PHRF1 MARCO KLRC1 ICAM3 HSPB6 CD3D CAPZA1 CSF1R TNFRSF11A ENC1 CCR7 DAPK2 DPYD CNR2 DAB1 FPR1 S100A9 ARHGAP10 ARHGAP25 GSTA4 DLL4 PSAT1 HTR2B RHOA IGF2 IL12A ATP6V1A DAPP1 RDX CYBB ITGAL GLS2 SYNM SMAD4 EXO1 ABAT IDH3A PHLDA1 EIF3M CLIC3 PKD2L2 CLIC2 CD200 RUNX2 SLC7A7 BIRC3 GRIN1 DYRK2 EVI5 SIGLEC5 PDE4B RARA LRRC32 ABCB1 FPR2 FOSL1 DDX55 GMPR GBP3 HOXA1 SIGLEC14 MAGED1 AHCYL1 CFHR3 LGALS1 GZMK SFXN3 SDCBP CCL21 ICAM2 GATM CTSZ BMI1 KIR2DS4 IFT80 EZH2 YBX2 CDH2 DGKH HIGD1A LST1 DRC2 AMPD2 CA2 TIMM13 CTBS ENPP1 SRA1 ADGRE1 PORCN STAT5B FUT5 REPS1 GSS LTC4S TBX21 ST8SIA4 IVNS1ABP FES CTPS1 GLUD1 GZMH RAB1A IL17A CD300LB EIF4A1 LILRB5 SLC25A37 CEACAM3 IFI16 CD4 CENPF WIPF1 LTK C2CD4B IRAG2 NOL11 SIGLEC6 NRP2 IL10RB LRRC42 CFLAR ABTB1 CXCR6 ELMO2 KDM4C UBD CD83 XRCC6 ITGB1 TNFSF14 S100A12 HLA-DOB BCL11B MC5R CD79B CCT6B CCDC88A LMNB1 CD40 CALD1 ALCAM RRAGD FTL LSP1 ATP10D CCL13 TSLP BST2 ADAM8 CCR2 IL4R CLEC10A EGR3 CSTB SIK1 WNT5B FZD2 DDX17 SELE RGS16 NPL UQCRB TREM2 NFKBIA CD68 CXCR4 AQP3 RCSD1 P2RY14 BCL2 OGT CXCL1 TACSTD2 VNN2 FFAR2 CTSD KANK2 MMD DCAF12 HDC RGS1 GAB3 NAA16 HAL ILDR1 FCRL6 IL32 ARHGAP15 CSF2RA CMKLR1 NOS2 NCR1 GASK1B NME8 IL5RA ETS1 ULBP1 MYL6B MAPK7 CD14 AKR7A3 NEFL DAXX CHST15 BLK APOBEC3A FSTL1 CCL18 ZEB2 BTN2A2 SLA ALDH1A2 CD27 GPR183 PRDX1 LIPA PRSS23 MMP12 ALDH3A2 KLRG1 CBX6 PARVG MS4A2 EMP3 CLEC9A FASLG CLEC17A FRMD4A ABCD1 GZMA FGF2 AICDA C1QB ATP5F1B C3AR1 KLHL7 KIR3DL2 C2CD4A ITGA2B RBMS3 ACTG1 CEACAM8 FBXO30 IL17RE SLC35B3 STEAP4 KIR2DL1 EIF1 TMBIM6 TRAF1 HUNK OSBPL1A SP100 IL1RN IFITM2 SLC18A2 KIR2DS5 GNLY IGSF6 AKT3 COX7A2L RAB38 NFATC2IP PNOC PDCD1LG2 SNURF SPCS3 NIBAN3 KLHL21 COL4A4 GPRC5C SIGLEC10 GATA2 TNIP2 SIRPG CSF1 NCR2 SIGLEC9 IKZF1 ST3GAL6 PROK2 KIF11 CD151 CCNB1 NCAM1 CMA1 TLR8 CLEC4A AMT GPR65 PTGS2 TXNIP CCL23 SLC15A3 DLC1 CD6 FLT3LG VCAM1 SIRPA SEC14L1 GIPR CSE1L DARS1 CD209 ERBB3 IGFBP5 RNF128 BIRC5 CCL3L3 PSMC4 HAVCR1 ATP5F1A GZMM HDGFL2 DUSP14 FUCA1 L1CAM AKNA FADD TNFRSF17 BBS12 CRTAM CCL14 CREB3L4 ADA2 ITK LAMP3 ZAP70 FGF18 MNDA FOSB NR4A3 MICA RNF141 CD180 LONRF3 P2RX5 IL34 IL17F PRC1 KLRF1 TREML4 CD53 FCGR2A PDCD1 IL2RB BST1 FGF7 PLAU PTGER2 SAV1 CSRP2 IL26 DUSP2 HDAC9 CAVIN2 GNAI1 CSTA TAGAP HSD11B1 RAE1 PDGFRL BTN3A2 TOX4 RAET1E TMPRSS3 CDA TLR9 ANXA5 RTKN2 GPR25 KNTC1 BCL2L1 TREML1

Column: DataSheet_1.xlsx-Table_S15-Table_S15_The_122_immunomodulators_MHCs_chemokines_immune_stimulators_and_receptors_analyzed_in_this_study
Caption: Hospital of Wuhan University. The enrolled patients and their clinical characteristics are listed in **Supplementary Table 17**  Click here for additional data file
Genes (122): CXCL16 CCL3 CCL19 RAET1E HLA-DOB HHLA2 HLA-E CXCL3 ULBP1 HLA-DPB1 CCL20 B2M MICB HLA-DOA HLA-C CXCL10 TNFSF13 CCR5 CCL25 CCL1 TNFRSF13B CCL23 TNFSF4 KLRK1 KLRC1 CCL5 HLA-DQB1 CXCR1 TNFSF18 BTNL2 LTA CXCR6 CCL28 CD40LG XCL1 CXCR3 TNFRSF14 CXCL6 CD48 CCL13 CXCL11 TNFRSF13C CXCR4 HLA-DMB HLA-DQA1 CCR2 TNFRSF9 CXCL9 CCL2 CCL17 TAPBP CXCL12 CCR10 CD80 HLA-A CCL8 CXCL1 HLA-DRA CCL15 CX3CR1 CD70 TMIGD2 IL6R CCR8 ENTPD1 CXCL5 ICOS TNFRSF17 TNFRSF8 CCR4 CXCL13 XCR1 HLA-DQA2 TNFSF15 NT5E TNFRSF4 CCR1 CCL7 CXCL14 CCL11 XCL2 CD27 CXCL2 CCL18 TAP1 CCL21 CCL26 HLA-DPA1 TNFRSF18 ICOSLG CD40 CCR9 CCL27 CCR7 HLA-DMA IL2RA CX3CL1 CXCR5 CCL24 CCL14 CCL4 CD276 HLA-G CCL16 CCL22 TNFSF13B HLA-B CXCL8 CCR6 CXCR2 PVR HLA-F TNFRSF25 CCR3 TNFSF9 CXCL17 IL6 CD28 TAP2 HLA-DRB1 CD86 TNFSF14
